Gene lists read by software from the paper's tables and supplementary files (Rummagene). Names were converted to human gene symbols, whatever the organism studied; row order is not kept.

Genes (91): ABI2, ALDH1A2, AMT, BCCIP, BTN2A1, CDK2AP1, COMP, COX5A, CPNE1, CPSF6, CRADD, CSK, CUX1, DAG1, DCAKD, DDX19A, DPP3, DYNC1I1, ECM1, EIF5B, ERI1, EVI2A, EVI2B, FAM167A, FILIP1, GABPB1, GMPPB, GNL3, HDLBP, HMGN1, ICA1L, ILF3, ITIH4, KDELR2, LMX1B, LRRC37B, LTBP1, LTBP3, MAPK3, MMP21, MPHOSPH9, MPI, MTMR9, MYO6, NEK4, NFAT5, NICN1, NMT1, NOB1, NPC1, NQO1, NT5DC2, OLFM1, OTUD7B, PAM, PCSK1, PDPR, PINX1, PITPNM2, PLCD3, PRPF3, PRRT3, PTPN9, RAB11FIP4, RABGAP1L, RBM14, RBM5, RBM6, REV1, RHOA, RILPL2, RUNX2, SFMBT1, SIN3A, SIRAL2, SLC25A13, SLC39A8, SLC44A2, SND1, SOX7, SUPT3H, TNC, TSR1, TWF2, TXNDC9, UROS, WDR12, WWP2, ZDHHC24, ZFYVE21, ZNRD2
Column: 41467_2021_21593_MOESM9_ESM.xlsx-Supplementary_Data_5-Unnamed_11
Caption: among the 238 genes with gene-level significant association in a recent meta-analysis8; Supplementary Data **5**  Supplementary Data 5

Genes (408): ABCE1, ABHD12, ABI3BP, ACLY, ACSL4, ACTR3B, ADD3, ADPRH, ADSS2, AEBP1, AGFG1, AGTRAP, AHCY, AK2, AKR1B1, AKR1C1, AKR1C2, ALDH18A1, ALDH1A2, ALDH1A3, AMPD2, ANAPC7, ANK3, ANPEP, APOD, APP, ARHGAP17, ARMC9, ARSA, ASAH1, ATAD3B, ATP6AP1, BAIAP2L1, BCCIP, BCL2L13, BLOC1S6, BOLA2, BRIX1, C17orf58, C1GALT1, C1QTNF5, C1R, C4BPA, CA5B, CAPG, CAPS, CARHSP1, CASP3, CASP4, CCDC124, CCDC50, CCDC85A, CCDC86, CCL20, CCPG1, CEMIP2, CFH, CHDH, CHMP1B, CHMP2A, CHRDL2, CLEC3B, CLIC3, CLIC6, CMAS, CMBL, CNN2, CNN3, COG7, COL15A1, COL18A1, COL1A2, COL3A1, COL4A1, COL4A2, COL5A1, COL9A1, COPB2, COPG1, CPSF4, CPT1A, CPT2, CRISPLD1, CRLF1, CRTAC1, CSTB, CTBP1, CTBS, CTSA, CTSD, CYLD, CYP1B1, CYP27A1, DCPS, DDAH1, DDR2, DDRGK1, DDX19A, DDX21, DDX46, DDX47, DERA, DGKA, DHODH, DNAJC2, DPP4, DPP7, DPYD, DSC2, EARS2, EFEMP1, EHHADH, EIF2B4, EIF2B5, ELMO1, ENO1, EPB41, EPB41L3, EPS8L2, ERG, ERP44, EXD2, EXOSC4, EXOSC8, FABP5, FAP, FARSB, FBLN1, FDFT1, FDPS, FGD5, FGF1, FLOT2, FN1, FRZB, FST, FSTL1, FTL, GADD45GIP1, GALE, GALNT10, GALNT15, GALNT16, GCLM, GFPT2, GGCT, GGH, GLB1, GLO1, GLRX, GLRX3, GLRX5, GNL3, GNPDA1, GNPNAT1, GNS, GPHN, GPT2, GPX8, GRN, GRWD1, GSDME, GSK3B, GSTZ1, GTF2F2, GULP1, HBA1, HBB, HINT3, HNRNPA3, HNRNPD, HSPA4L, HSPB8, HTRA1, HTRA3, IARS1, IGFBP7, IL16, IL17D, IMPDH1, INTS10, IRAK4, IRS1, ISG20, ITM2B, ITSN1, KANK2, KATNAL1, KCNMA1, KIAA2013, KPNA3, LAMC1, LAMP1, LDHB, LDHD, LGALS8, LIG3, LIMA1, LMNB2, LSM12, LSM7, LTBP2, LTBP3, LUM, LYPLA2, MAP1A, MAP1B, MAP2K6, MARCKS, MATN4, MFAP4, MGAT1, MGST1, MMP19, MPDZ, MPRIP, MRC2, MRPS26, MRPS27, MRTO4, MTAP, MTMR12, MYBBP1A, MYH14, MYO6, MYOF, NAMPT, NANS, NDP, NDRG1, NDUFB8, NEDD4L, NFIA, NME1, NME2, NMI, NMT2, NOP58, NOVA1, NPC2, NPEPL1, NPLOC4, NPR2, NQO1, NR2C2AP, NRBF2, NTN1, NUDC, NUDT15, NXT1, ODF2, OMD, OPLAH, OSBPL1A, OSBPL3, OSBPL9, P4HA3, PA2G4, PAK1IP1, PBXIP1, PCBP3, PDCD11, PDK3, PDLIM1, PDLIM4, PEX5, PFAS, PFKL, PGAM5, PGRMC1, PHKA1, PHLDA1, PHOSPHO1, PID1, PIR, PKN1, PLA2G2A, PLCG1, PNP, POLR2C, PON2, POSTN, PPFIA1, PPIA, PPP2R5A, PRELP, PRMT1, PRMT5, PRPF4, PRPS1, PSMG3, PTBP2, PTGES, PTGFRN, PTGIS, PTPN1, PTPRA, PTPRM, PTPRS, PTTG1IP, PUS1, PXN, PYCR1, PYGL, QSOX1, RAB23, RAN, RANBP1, RARRES2, RARS1, RCAN1, RFC3, RHOC, RPS6KA3, RRAGC, RRAS2, RRP9, RSPO2, RTN3, S100A4, SAMD9L, SCFD2, SCIN, SDF2, SDHB, SDR39U1, SEC13, SEC31A, SEMA3C, SEPTIN11, SERPINB8, SERPINE2, SH3D19, SH3KBP1, SH3PXD2B, SLC39A14, SMS, SMYD5, SNCA, SNRPA, SNTB1, SNUPN, SNX21, SNX5, SORBS1, SPECC1, SPTBN1, SRI, SRP54, SRPX2, SRSF9, SSR3, STBD1, STK4, STOML2, STRAP, SYMPK, SYNJ1, TBC1D4, TBL2, TCEAL2, TCEAL5, TCEAL6, TGFBI, THBS3, THOC3, THOC5, TIMM10, TIMM50, TIMP2, TINAGL1, TLR2, TM9SF2, TMOD1, TMOD3, TMT1A, TNFAIP6, TOLLIP, TOMM34, TP53BP1, TRA2B, TRAFD1, TRAP1, TRIM47, TSLIG3A, TTC9C, TUBA1B, TUBA8, TYMP, UCHL1, UCHL3, UNK, UPP1, USP48, VAV2, VCAM1, VDAC1, VPS36, VPS37B, WDR12, WDR3, WDR5, XRCC6, YARS2, YBX1, ZFHX3, ZFYVE21, ZPR1
Column: 41467_2021_21593_MOESM6_ESM.xlsx-Supplementary_Data_2-Supplementary_Data_2_Genes_with_significant_cross-omics_differences_between_high-grade_and_low-grade_cartilage
Caption: cartilage in the largest sample set to date. We detected significant expression differences for **2**  Supplementary Data 2

Genes (407): ABCE1, ABHD12, ABI3BP, ACLY, ACSL4, ACTR3B, ADD3, ADPRH, ADSS2, AEBP1, AGFG1, AGTRAP, AHCY, AK2, AKR1B1, AKR1C1, AKR1C2, ALDH18A1, ALDH1A2, ALDH1A3, AMPD2, ANAPC7, ANK3, ANPEP, APOD, APP, ARHGAP17, ARMC9, ARSA, ASAH1, ATAD3B, ATP6AP1, BAIAP2L1, BCCIP, BCL2L13, BLOC1S6, BOLA2, BRIX1, C17orf58, C1GALT1, C1QTNF5, C1R, C4BPA, CA5B, CAPG, CAPS, CARHSP1, CASP3, CASP4, CCDC124, CCDC50, CCDC85A, CCDC86, CCL20, CCPG1, CEMIP2, CFH, CHDH, CHMP1B, CHMP2A, CHRDL2, CLEC3B, CLIC3, CLIC6, CMAS, CMBL, CNN2, CNN3, COG7, COL15A1, COL18A1, COL1A2, COL3A1, COL4A1, COL4A2, COL5A1, COL9A1, COPB2, COPG1, CPSF4, CPT1A, CPT2, CRISPLD1, CRLF1, CRTAC1, CSTB, CTBP1, CTBS, CTSA, CTSD, CYLD, CYP1B1, CYP27A1, DCPS, DDAH1, DDR2, DDRGK1, DDX19A, DDX21, DDX46, DDX47, DERA, DGKA, DHODH, DNAJC2, DPP4, DPP7, DPYD, DSC2, EARS2, EFEMP1, EHHADH, EIF2B4, EIF2B5, ELMO1, ENO1, EPB41, EPB41L3, EPS8L2, ERG, ERP44, EXD2, EXOSC4, EXOSC8, FABP5, FAP, FARSB, FBLN1, FDFT1, FDPS, FGD5, FGF1, FLOT2, FN1, FRZB, FST, FSTL1, FTL, GADD45GIP1, GALE, GALNT10, GALNT15, GALNT16, GCLM, GFPT2, GGCT, GGH, GLB1, GLO1, GLRX, GLRX3, GLRX5, GNL3, GNPDA1, GNPNAT1, GNS, GPHN, GPT2, GPX8, GRN, GRWD1, GSDME, GSK3B, GSTZ1, GTF2F2, GULP1, HBA1, HBB, HINT3, HNRNPA3, HNRNPD, HSPA4L, HSPB8, HTRA1, HTRA3, IARS1, IGFBP7, IL16, IL17D, IMPDH1, INTS10, IRAK4, IRS1, ISG20, ITM2B, ITSN1, KANK2, KATNAL1, KCNMA1, KIAA2013, KPNA3, LAMC1, LAMP1, LDHB, LDHD, LGALS8, LIG3, LIMA1, LMNB2, LSM12, LSM7, LTBP2, LTBP3, LUM, LYPLA2, MAP1A, MAP1B, MAP2K6, MARCKS, MATN4, MFAP4, MGAT1, MGST1, MMP19, MPDZ, MPRIP, MRC2, MRPS26, MRPS27, MRTO4, MTAP, MTMR12, MYBBP1A, MYH14, MYO6, MYOF, NAMPT, NANS, NDP, NDRG1, NDUFB8, NEDD4L, NFIA, NME1, NME2, NMI, NMT2, NOP58, NOVA1, NPC2, NPLOC4, NPR2, NQO1, NR2C2AP, NRBF2, NTN1, NUDC, NUDT15, NXT1, ODF2, OMD, OPLAH, OSBPL1A, OSBPL3, OSBPL9, P4HA3, PA2G4, PAK1IP1, PALS2, PBXIP1, PCBP3, PDCD11, PDK3, PDLIM1, PDLIM4, PEX5, PFAS, PFKL, PGAM5, PGRMC1, PHKA1, PHLDA1, PHOSPHO1, PID1, PIR, PKN1, PLA2G2A, PLCG1, PNP, POLR2C, PON2, POSTN, PPFIA1, PPIA, PPP2R5A, PRELP, PRMT1, PRMT5, PRPF4, PRPS1, PSMG3, PTBP2, PTGES, PTGFRN, PTGIS, PTPN1, PTPRA, PTPRM, PTPRS, PTTG1IP, PUS1, PXN, PYCR1, PYGL, QSOX1, RAB23, RAN, RANBP1, RARRES2, RARS1, RCAN1, RFC3, RHOC, RPS6KA3, RRAGC, RRAS2, RRP9, RSPO2, RTN3, S100A4, SAMD9L, SCFD2, SCIN, SDF2, SDHB, SDR39U1, SEC13, SEC31A, SEMA3C, SEPTIN11, SERPINB8, SERPINE2, SH3D19, SH3KBP1, SH3PXD2B, SLC39A14, SMS, SMYD5, SNCA, SNRPA, SNTB1, SNUPN, SNX21, SNX5, SORBS1, SPECC1, SPTBN1, SRI, SRP54, SRPX2, SRSF9, SSR3, STBD1, STK4, STOML2, STRAP, SYMPK, SYNJ1, TBC1D4, TBL2, TCEAL2, TCEAL5, TGFBI, THBS3, THOC3, THOC5, TIMM10, TIMM50, TIMP2, TINAGL1, TLR2, TM9SF2, TMOD1, TMOD3, TMT1A, TNFAIP6, TOLLIP, TOMM34, TP53BP1, TRA2B, TRAFD1, TRAP1, TRIM47, TSLIG3A, TTC9C, TUBA1B, TUBA8, TYMP, UCHL1, UCHL3, UNK, UPP1, USP48, VAV2, VCAM1, VDAC1, VPS36, VPS37B, WDR12, WDR3, WDR5, XRCC6, YARS2, YBX1, ZFHX3, ZFYVE21, ZPR1
Column: 41467_2021_21593_MOESM6_ESM.xlsx-Supplementary_Data_2-Unnamed_1
Caption: cartilage in the largest sample set to date. We detected significant expression differences for **2**  Supplementary Data 2

Genes (28): ACP2, ACTR3B, APBA1, ARHGAP11B, CRLF1, EARS2, EIF2B3, ELOC, ELOVL1, GTPBP10, HAAO, HLCS, HLX, HOXB2, ICAM3, IFITM3, IL4I1, NEGR1, NRN1, PCYT1A, PNKP, REV1, SZT2, TLCD1, TMEM237, TRAF2, USP16, WDR91
Column: 41467_2021_21593_MOESM5_ESM.xlsx-Supplementary_Data_1-Unnamed_4
Caption: a eQTL overlap between tissues, for a total of **1**  Supplementary Data 1

Genes (27): ACP2, ACTR3B, APBA1, CRLF1, EARS2, EIF2B3, ELOC, ELOVL1, GTPBP10, HAAO, HLCS, HLX, HOXB2, ICAM3, IFITM3, IL4I1, NEGR1, NRN1, PCYT1A, PNKP, REV1, SZT2, TLCD1, TMEM237, TRAF2, USP16, WDR91
Column: 41467_2021_21593_MOESM5_ESM.xlsx-Supplementary_Data_1-Unnamed_5
Caption: a eQTL overlap between tissues, for a total of **1**  Supplementary Data 1

Paper: PMC7910531
